Paper: PMC10591315
Gene lists read by software from the paper's tables and supplementary files (Rummagene). Names were converted to human gene symbols, whatever the organism studied; row order is not kept.

Column: fendo-14-1213465.nxml--Gene
Caption: of 144 genes related to hyperthyroidism were screened. The specific genes are shown in **Table 1**  List of genes associated with hyperthyroidism of children studiedGYG2DMDSLC16A2MAGEC1SRPK3LMOD1POMCGPTFANCCFAM111ALRP6PRLBMPR1ASTK11SDHAEPS8GRIN2ARENIL6TSC2ACP5FKRPSERPINA7PTHCAPN3KDM1ADCTN1ADIPOQNKAIN2RAD51CATMSHBGLEPCRPPOLGSCO1CEBPATNRC6BTHRBNDUFV1PYGMCALCACDKN2AELP3NUBPLGH1HSPB1IGF1
Genes (48): ACADM, ALB, APC, ATAD3A, BARD1, CACNA1S, CACNB2, CASR, CCSER1, CFTR, CGA, COL12A1, COL3A1, COL5A1, CPS1, CTLA4, DDOST, DNMT3A, FBN2, GC, GHRL, GRHPR, GRIA1, KANK1, KCNH2, KHDRBS2, LAMA2, LRSAM1, MSH2, MYO3B, NLRP3, PGM1, PLOD3, PMS2, PRUNE2, RERE, SCN10A, SPINK5, STAT1, TERT, TFG, TG, TPO, TRH, TRNT1, TTN, WDR37, WRN

Column: fendo-14-1213465.nxml--Gene_1
Genes (48): ACADS, ANKRD11, ANO5, ATP7B, BRCA1, CDH23, CDKN1B, CEP128, CEP290, CHEK2, COG6, COL1A1, DEPDC5, DHCR7, DNMT1, ENO3, F2, FBN1, GFER, GJB2, GNAS, GOLGA6L6, GRIN2B, INS, MAP2K2, MED13L, MEN1, MPO, MYH7, NLRP12, NOTCH3, OPA3, PCDH15, PFKM, PLA2G6, RYR1, SHANK3, SLC24A5, SLCO1C1, SON, SOX10, SPG11, SRCAP, STRA6, SYT12, TECTA, TSHR, VWF

Column: fendo-14-1213465.nxml--Gene_2
Genes (48): ACP5, ADIPOQ, ATM, BMPR1A, CALCA, CAPN3, CDKN2A, CEBPA, CRP, DCTN1, DMD, ELP3, EPS8, FAM111A, FANCC, FKRP, GH1, GPT, GRIN2A, GYG2, HSPB1, IGF1, IL6, KDM1A, LEP, LMOD1, LRP6, MAGEC1, NDUFV1, NKAIN2, NUBPL, POLG, POMC, PRL, PTH, PYGM, RAD51C, REN, SCO1, SDHA, SERPINA7, SHBG, SLC16A2, SRPK3, STK11, THRB, TNRC6B, TSC2
